Paper: PMC4557995
Gene lists read by software from the paper's tables and supplementary files (Rummagene). Names were converted to human gene symbols, whatever the organism studied; row order is not kept.

Column: pone.0137179.s002.docx-0-Gene
Caption: Details of SNP locations and nucleotide/amino acid changes are provided in **S1 Table**  SNP allele and genotype frequencies in EPOS cancer pain patients receiving transdermal fentanyl.(DOCX)  Click here for additional data file
Genes (17): COMT, TLR2, TLR4, OPRM1, ABCB1, CASP1, IL6R, LY96, IL6, BDNF, TGFB1, ARRB2, IL2, IL10, MYD88, CRP, IL1B
